Paper: PMC12572398
Source: Rummagene, which extracts columns of genes from supplementary tables. Genes are given as human symbols even where the study used another organism, and not in the table's order.

Column: 41467_2025_64611_MOESM7_ESM.pdf-0-Ref
Genes (7): RPS15 RPS16 RPS17 RPS18 RPS19 RPS20 RPS21
